Paper: PMC12608693
Source: Rummagene, which extracts columns of genes from supplementary tables. Genes are given as human symbols even where the study used another organism, and not in the table's order.

Column: ijms-26-10252.nxml-Table_1-E3_Ligase
Genes (6): ITCH, RCHY1, TRIM65, TRIM72, MDM2, STUB1
